Source: Rummagene, which extracts columns of genes from supplementary tables. Genes are given as human symbols even where the study used another organism, and not in the table's order.

Genes (32): CAMP, DCD, DEFA1, DEFA1B, DEFA3, DEFA5, DEFA6, DEFB1, DEFB103A, DEFB103B, DEFB132, DEFB4A, S100A1, S100A10, S100A11, S100A12, S100A13, S100A14, S100A16, S100A2, S100A3, S100A4, S100A6, S100A7, S100A7A, S100A8, S100A9, S100B, S100G, S100P, S100PBP, S100Z
Column: 13075_2019_1816_MOESM3_ESM.xlsx-Sheet1-Gene
Caption: Antimicrobial peptides (AMPs), including cathelicidin (CAMP/LL-**3**)  Table S3. Antimicrobial gene expression in lesional and control skin. (XLSX 36 kb)

Genes (15): CAMP, DCD, DEFA1, DEFA3, DEFA5, DEFA6, DEFB1, DEFB103A, DEFB103B, DEFB132, DEFB4A, S100A12, S100A7, S100A8, S100A9
Column: 13075_2019_1816_MOESM3_ESM.xlsx-Sheet2-Gene
Caption: Antimicrobial peptides (AMPs), including cathelicidin (CAMP/LL-**3**)  Table S3. Antimicrobial gene expression in lesional and control skin. (XLSX 36 kb)

Genes (1001): A2M, ABCA6, ABCC3, ABTB2, ACADM, ACADVL, ACAT1, ACAT2, ACO2, ACOT4, ACOX2, ACSL3, ACTR1A, ACVRL1, ADA, ADAM17, ADAM19, ADAM23, ADAMTS4, ADAMTS9, ADCY7, ADCY9, ADGRE2, ADPRHL1, ADSS1, AGPAT3, AGPS, AGR2, AIF1, AIRIM, AK2, AK3, AK5, ALAD, ALDH5A1, ALDH6A1, ALDH9A1, ALDOC, ALG1, ALOX5, ALOX5AP, AMFR, ANGPTL1, ANK2, ANPEP, ANXA3, ANXA9, AOC3, AP1S2, AP2B1, AP3S2, APLN, APOC1, APOD, APOL2, AQP5, ARFGEF3, ARG2, ARHGAP22, ARHGDIB, ARHGEF10, ARHGEF15, ARL3, ARMCX6, ASB1, ASGR1, ASMTL, ATF4, ATF7IP2, ATG4D, ATIC, ATP10B, ATP1A2, ATP1B1, ATP2A3, ATP6V0A4, ATP6V1B1, ATP6V1C2, AZI2, B3GNT3, B4GALT5, BAALC, BAG2, BAIAP2L1, BAK1, BASP1, BATF, BCAP29, BCL3, BCL7B, BCOR, BCR, BIK, BLOC1S2, BLVRA, BORCS7, BRI3BP, BTBD1, BTK, BTN3A1, BTN3A2, BTN3A3, C14orf119, C19orf33, C1D, C1QTNF3, C1QTNF6, C1R, C1orf54, C2, C3, CACNA1H, CALML4, CAMK2G, CAMK2N1, CAMKK2, CAND1, CAPG, CAPN12, CASP7, CASZ1, CAVIN3, CBR1, CBR3, CCDC6, CCL13, CCL2, CCN1, CCN2, CCN4, CCN5, CCND2, CCNE1, CCPG1, CCR1, CCR5, CCS, CCT3, CCT5, CD248, CD302, CD33, CD52, CD63, CDC42EP3, CDH11, CDK2AP1, CDK5RAP2, CDKAL1, CEACAM1, CEACAM6, CEMIP2, CEP72, CFH, CFLAR, CFTR, CH25H, CHAF1A, CHAF1B, CHMP4C, CHN1, CHPT1, CHRM3, CIART, CISH, CITED4, CLCA2, CLCF1, CLDN10, CLDN23, CLDN3, CLDN7, CLEC10A, CLEC4A, CLIC2, CLIC4, CLIC6, CLN5, CLTA, CLYBL, COL13A1, COL14A1, COL15A1, COL18A1, COL1A1, COL4A1, COL4A2, COL5A2, COL6A1, COL6A3, COL9A3, COLEC12, COMP, CORO2A, COTL1, COX11, COX4I1, CPNE8, CPT1A, CPVL, CPXM2, CREB3L4, CRISPLD2, CRLF1, CRTAP, CRY2, CRYM, CRYZ, CTBP2, CTDSP1, CTHRC1, CTNNBIP1, CTSB, CTSC, CTSG, CTSH, CXADR, CXCL12, CYBB, CYBRD1, CYP1B1, CYP2E1, CYP2J2, CYP2R1, CYP3A5, CYP4X1, CYTL1, CZIB, DAB2, DCAF1, DCN, DCPS, DCT, DDX11, DDX17, DDX3X, DDX6, DELE1, DEPP1, DERA, DHCR7, DHFR, DHODH, DHRS1, DHRS4, DHRSX, DHX37, DHX57, DIO2, DLD, DLST, DNAJB12, DNAJB5, DNAJB6, DNAJB9, DNASE1L3, DNMT3B, DPP6, DPY19L1, DPYSL3, DPYSL4, DRAP1, DTYMK, DUSP3, DUSP5, DYRK3, E2F2, E2F8, EBP, ECHDC2, ECHDC3, ECHS1, EFEMP1, EFHD2, EFNB2, EGR2, EIF4EBP2, EIF4G3, ELAC2, ELAPOR1, ELF4, ELK3, ELOB, ELOVL5, ELP3, EMILIN2, EMX2, ENTR1, EPB41L4B, EPHX2, ETFDH, ETV1, EVL, EXOC7, EYA2, F10, FADS1, FADS2, FAM20A, FAM20C, FAM241B, FAM3A, FANCA, FAP, FARP1, FBL, FBLN1, FBXL7, FBXO2, FDFT1, FDXR, FERRY3, FEZ1, FGF14, FGFR2, FHL1, FHL2, FKBP1A, FKBP1B, FKBP5, FKBP7, FLCN, FLI1, FMO1, FMO5, FN3KRP, FOLH1, FOXA1, FOXQ1, FRAT2, FSTL1, FUT8, FXN, FXYD2, GAA, GADD45B, GALC, GALNT11, GALT, GBA1, GBP3, GCA, GCSH, GDF11, GDF15, GEM, GEMIN4, GIMAP8, GLDC, GLDN, GLIPR1, GLUL, GMFG, GNA12, GNG11, GNL3L, GPD1L, GPR162, GPT, GPX1, GPX7, GRB10, GRB14, GREB1, GREM2, GRHL3, GRK5, GSN, GSR, GSS, GSTM3, GSTM4, GSTM5, GSTT1, GSTT2, GTF2IRD1, GTF3C4, GTPBP4, GULP1, H1-0, H1-2, H2AC8, H2BC12, H2BC13, H2BC14, H2BC15, H2BC5, H3C2, H3C4, HACD1, HAL, HBS1L, HCLS1, HDAC4, HDHD2, HEBP1, HINT1, HIPK3, HLA-DPA1, HLA-DRB5, HLA-E, HLF, HMGB3, HMGCL, HMGCS1, HMGN1, HOMER2, HOOK2, HOXC13, HPGD, HSD11B2, HSD17B6, HSPA12A, HSPD1, IDI2, IDS, IFI16, IFI27, IFI35, IFI44L, IFIT2, IFITM1, IFITM2, IFT38, IGFBP2, IGFBP5, IGFBP6, IGFBP7, IL10RA, IL15, IL15RA, IL16, IL27RA, IL3RA, IL4R, IRAG2, ITCH, ITGAM, ITGB1, ITGB1BP1, ITGB2, JAK3, JAML, JCAD, JCHAIN, KCNK5, KCNMB1, KCNN4, KCNS3, KCTD9, KDELR2, KIF20A, KIF4A, KIT, KLF9, KLHL18, KLHL21, KLHL23, KLHL6, KMT5B, KPNA2, KRT15, KRTAP1-3, KRTAP5-8, LAMA5, LAMB1, LAPTM5, LAT2, LCE2A, LDHD, LEPR, LGALS2, LGALS8, LGALS9, LHFPL2, LHX6, LILRB2, LILRB3, LIPA, LMCD1, LMNB2, LOXL1, LOXL2, LPXN, LRP11, LRPAP1, LRRC14, LRRC15, LRRC20, LRRC25, LRRC32, LRRFIP1, LSS, LUM, LY6K, LY86, LY96, LYNX1, LYZ, LZTS1, MAB21L2, MAF, MAFB, MAN1A2, MAN1C1, MAOA, MAOB, MAP4K4, MARCO, MASP2, MAT1A, MATN4, MB, MBD1, MBNL2, MDGA1, ME1, MED19, METRN, METTL1, METTL27, MFAP5, MFN1, MFNG, MICA, MICAL2, MLANA, MMAB, MMP11, MMP19, MMP7, MMRN2, MOCOS, MON1B, MORF4L1, MOXD1, MPPE1, MR1, MRPL10, MRPL19, MRPL39, MRPL43, MRPL45, MRPL48, MRPL52, MRPS30, MS4A4A, MS4A6A, MSH3, MTA3, MTHFD1L, MTRF1L, MTRR, MUC20, MVK, MVP, MYL5, MYOC, MYOM2, NAGS, NAP1L5, NAPG, NCALD, NCBP2, NCF2, NCLN, NDFIP1, NDRG4, NDUFB5, NDUFS1, NDUFS5, NEDD4, NEDD4L, NEK3, NEXN, NFE2, NFE2L3, NHERF2, NID2, NIPSNAP3A, NME7, NMT1, NNMT, NOX4, NPC2, NPEPL1, NR1D1, NR1D2, NR2C1, NRAS, NRBP2, NRP1, NUAK1, NUCLEOLIN, NUDT2, NUP50, NUP62, NUP88, NXT1, OAS3, OCA2, ODC1, ODF2, OIP5, OLFML1, OPLAH, OPTN, P3H2, P4HA2, PAFAH1B1, PAFAH1B3, PAG1, PAK2, PAM, PAOX, PAPLN, PAPSS2, PARP1, PARP3, PARVA, PAX8, PCCA, PCF11, PCGF5, PCOLCE2, PCYOX1, PDCD4, PDE1A, PDE4DIP, PDGFRB, PDHA1, PDPN, PEMT, PER3, PEX14, PEX6, PFDN1, PFKFB2, PFKFB3, PFKM, PFKP, PGM2L1, PGPEP1, PHF19, PHLDB3, PI3, PIAS3, PIGC, PIGH, PIGK, PIMREG, PITRM1, PKNOX1, PLA2G12A, PLA2G4C, PLA2G4D, PLAU, PLCXD1, PLD1, PLK3, PLN, PLP1, PLS3, PMP22, PMPCB, PNMA1, PNPLA4, POF1B, POLA2, POLD2, POLE4, POLK, POLL, POLR2J, POLR3D, POLR3GL, POM121, PPAN, PPARA, PPARGC1A, PPAT, PPCDC, PPIC, PPIL3, PPP1R3C, PPP2R2B, PRCP, PRKAG1, PROCR, PRR4, PRRG2, PRRX2, PRSS23, PRSS36, PSMB1, PSMD5, PSMF1, PSPH, PTDSS2, PTGIS, PTGR3, PTPN4, PTX3, PXDN, QPCT, QPRT, RAB23, RAB31, RAB32, RAB36, RAB3IP, RAB4A, RABEP1, RAD23B, RAD51, RAP1B, RARA, RARRES1, RASSF2, RASSF4, RBBP6, RBM12, RCL1, RDH11, RECK, RECQL, RELB, RGL1, RGS10, RGS16, RHOH, RIC8B, RIGI, RIT1, RMC1, RNASEL, RNF141, ROPN1, ROPN1B, ROR2, RPA1, RPL15, RPL27A, RPLP2, RPP25, RPS17, RPS18, RPUSD2, RSU1, RUNX3, S100B, S100P, SACS, SAE1, SAMD10, SAMD9, SAMM50, SCARA3, SCGB2A1, SCGB3A1, SCN4B, SCUBE2, SCYL2, SEC24D, SECTM1, SELPLG, SEMA3F, SEMA6A, SERF1A, SERF2, SERHL2, SERPINB1, SERPINB8, SERPINE2, SF3B5, SFRP4, SFXN1, SGCA, SGCD, SH2D4A, SH3BGR, SH3RF2, SH3YL1, SHLD2, SIL1, SIN3B, SLC12A2, SLC12A7, SLC14A1, SLC15A3, SLC16A11, SLC16A3, SLC1A7, SLC20A1, SLC24A3, SLC25A24, SLC25A5, SLC27A2, SLC27A5, SLC31A2, SLC35B4, SLC37A2, SLC39A14, SLC6A14, SLC7A5, SLC7A7, SLC9A9, SLCO2B1, SLPI, SMAD1, SMAP1, SMARCA4, SMARCC2, SMARCE1, SMN1, SMN2, SMOX, SMYD4, SNAP29, SNX14, SNX16, SNX7, SOAT1, SOCS2, SOSTDC1, SOX8, SP110, SPARC, SPDEF, SPN, SPOCK2, SPON2, SPRY1, SPRY2, SPSB2, SRA1, SRCAP, SRPX, SRR, SRRM2, SSH2, SSR1, STARD8, STAT6, STC2, STEAP1, STK39, STX7, SULF1, SULF2, SUSD1, SV2B, SYMPK, SYNJ2, SYNPO2, SYT11, TAF6, TAFA5, TANK, TBC1D13, TBC1D3, TBCE, TBP, TBX18, TCEA3, TCEAL1, TCF3, TCF7, TCFL5, TCOF1, TDP1, TDRKH, TF, TFCP2, TFPI, TFPI2, TFRC, TG, TGFBI, TGOLN2, THAP12, THBS1, THBS2, THOC3, THY1, TIGAR, TIMM50, TIMP1, TIMP2, TIMP4, TM7SF3, TM9SF4, TMC4, TMCC3, TMEM18, TMEM25, TMEM38A, TMEM39B, TMEM44, TMEM45B, TMEM50A, TMEM51, TMEM59, TMLHE, TMPRSS2, TNC, TNFAIP1, TNFRSF12A, TNFRSF1A, TNFRSF21, TNNI2, TNNT2, TOLLIP, TOM1L1, TP53I11, TPBG, TPD52L1, TPM1, TPM2, TPM4, TPST1, TRAF3, TRAPPC3, TRAPPC4, TRIB3, TRIM11, TRIM2, TRIM35, TRIM62, TRIM63, TRIM8, TRNT1, TRPV2, TSPAN1, TSPAN14, TSPAN15, TSPAN5, TSPAN8, TTC12, TTC19, TTC23, TTYH1, TUSC3, TWIST2, TWSG1, TXNDC9, TXNIP, TYR, U2AF1L4, UBE2L6, UBE3A, UCK2, UHMK1, UNC93A, UQCRC1, UQCRC2, UROS, USP18, USP30, USP33, USP36, USP6NL, VAMP3, VAPB, VCAM1, VCP, VDAC2, VEGFC, VHL, VIT, VPS13C, VTCN1, WARS2, WDFY4, WDR4, WDR54, WDR6, WFDC1, WFDC3, WFIKKN1, XBP1, XYLT2, ZBTB35, ZDHHC11, ZDHHC20, ZDHHC4, ZFYVE26, ZGPAT, ZMPSTE24, ZNF446, ZNF469, ZNF493, ZNF502, ZNF557, ZNF577, ZNF587, ZNF680, ZNF91, ZP3, ZSCAN2, ZZEF1
Column: 13075_2019_1816_MOESM1_ESM.xlsx-DOD_Skin_imputed_log2_median_ce-Name
Caption: Raw sequencing reads were aligned to the human genome (hg**1**)  Table S1. Gene expression data. Normalized RNA-seq data were classified using a support vector machine trained using a merged and curated dataset composed of samples from GSE9285, GSE32413, and GSE45485. To visual results, the probe ID list from Johnson et al. [4] was collapsed on gene ID. This gene list was compared against normalized FPKM values for all 36 RNA-seq samples, resulting in a total of 1010 overlapping genes. Intrinsic subset assignments for individual genes are not possible based on the nature of gene expression in SSc patients. Each patient’s intrinsic subset assignment was determined based on the collective co-expression of all 1010 genes in this dataset, with both high and low expression of individual genes important for determining subset distinctions. Furthermore, both high and low expression of individual genes often extends across multiple intrinsic subsets. This inherently prevents providing subset-specific calls for individual genes. (XLSX 418 kb)

Paper: PMC6366065
